Paper: PMC9334319
Gene lists read by software from the paper's tables and supplementary files (Rummagene). Names were converted to human gene symbols, whatever the organism studied; row order is not kept.

Column: jrd-68-254.nxml--Genes
Caption: cycles of denaturation at 95ºC for 10 sec, annealing at the temperature indicated in **Table 1**  Sequences of primers used for quantitative RT-PCRSERPINA14MEP1BAPOA1ARSASPP1CTGFGAPDH
Genes (6): APOA1, ARSA, CCN2, GAPDH, MEP1B, SPP1
